Source: Rummagene, which extracts columns of genes from supplementary tables. Genes are given as human symbols even where the study used another organism, and not in the table's order.

Genes (29): EIF2S2, ASAH1, POLR1C, TONSL, PGAM5, SCD, NFS1, MED8, PHB2, ITGB5, APOC1, VCP, GTPBP1, ABAT, PLCD3, NDUFA8, OGT, CYB5R1, MADD, ARPC4, IGF2, PLCB3, KIF11, RAN, ARL2, EIF4A3, SFRP1, SNRNP200, CPN2
Column: supp_fj.201600953_Supplemental_Data.docx-0-Genes
Caption: Supplemental Data

Genes (11): LSS, PSMC4, PLCD3, PSMD7, HMGCS1, PSMC1, PSMC5, KIF11, PSMC2, PSMC6, XPO1
Column: supp_fj.201600953_Supplemental_Data.docx-1-Gene_symbol
Caption: Supplemental Data

Paper: PMC5240669
